Paper: PMC7876383
Source: Rummagene, which extracts columns of genes from supplementary tables. Genes are given as human symbols even where the study used another organism, and not in the table's order.

Column: fonc-10-593022.nxml--Gene
Caption: and were performed survival analysis. The general information of 164 patients was summarized in **Table 1**  Univariate Cox regression analysis results of seven prognostic immune-related genes significantly associated with overall survival in stage I-II LUAD patients in TCGA cohortPDE4BRIPK2HLA.DMACIITAITGB7IFITM1CD74
Genes (6): CD74, CIITA, IFITM1, ITGB7, PDE4B, RIPK2
